Source: Rummagene, which extracts columns of genes from supplementary tables. Genes are given as human symbols even where the study used another organism, and not in the table's order.

Genes (22): CRHR2, DBH, DDC, DIO1, DIO2, DIO3, HPRT1, MC2R, PNMT, POMC, RPL19, SLC16A2, STAR, TG, TH, THRA, THRB, TRH, TRHR, TSHB, TSHR, YWHAZ
Column: CPH4-16-e70112.nxml-TABLE_2-Function

Paper: PMC12886161
